Paper: PMC9135716
Gene lists read by software from the paper's tables and supplementary files (Rummagene). Names were converted to human gene symbols, whatever the organism studied; row order is not kept.

Column: 41467_2022_30604_MOESM4_ESM.xlsx-Supplementary_Fig_7b-Unnamed_1; 41467_2022_30604_MOESM4_ESM.xlsx-Supplementary_Fig_7b-Unnamed_5
Genes (7): IFNGR1 ISG20 OAS1 PTGS2 SELENBP1 STING1 TNF
